Paper: PMC11062322
Gene lists read by software from the paper's tables and supplementary files (Rummagene). Names were converted to human gene symbols, whatever the organism studied; row order is not kept.

Column: Table_1.xlsx-2_Delta_K_Calculation-Unnamed_1
Genes (10): BCR KRT1 KRT4 KRT10 KRT5 KRT9 KRT17 KRT15 KRT3 KRT7
